Paper: PMC4179732
Source: Rummagene, which extracts columns of genes from supplementary tables. Genes are given as human symbols even where the study used another organism, and not in the table's order.

Column: Table5.DOCX-0-Genes
Caption: Click here for additional data file
Genes (8): EGR1 FOS GPNMB IL13RA2 MME S100A10 TAGLN TSPAN8

Column: Table2.XLSX-SupTab2-Unnamed_1
Caption: Click here for additional data file
Genes (9): ABCB1 AKT1 ARPP19 BCL2 CAB39 FBP1 MMP9 TMED7 UBE2H

Column: fimmu-05-00475.nxml--Gene
Caption: matrix metallo peptidase 9 (MMP9), B-celllymphoma 2 (BCL2), EPOR, and Galanin (GAL) expression at 2**4**  Selected target mRNA expression changes of miR-451 and miR-885-5p in EPO-treated SH-SY5Y cellsBCL2VEGFAEPORMCM5GALMMP9
Genes (9): BCL2 CDK2 EPOR GAL GAPDH MCM5 MMP9 RPLP0 VEGFA

Column: fimmu-05-00475.nxml--Genes
Genes (23): AHNAK COL3A1 COL5A2 EGR1 FOS FOSB GPNMB HTRA1 IFITM2 IFITM3 IL13RA2 LRRC17 MATN2 MGP MME OLFML3 PRSS23 S100A10 S100A13 SPARC TAGLN TP53I3 TSPAN8

Column: fimmu-05-00475.nxml--Target_mRNA
Genes (6): BCL2 EPOR GAL MCM5 MMP9 VEGFA

Column: Table4.DOCX-0-Genes
Caption: Click here for additional data file
Genes (18): BHLHE40 CNTNAP4 CXCR4 GAL GNAS HCN3 HES4 IGF2 IGSF21 NELL2 OLFM1 RAB6B SH2D3C SOBP SYP TSPAN4 TSPAN7 VEGFA
